Paper: PMC12098725
Gene lists read by software from the paper's tables and supplementary files (Rummagene). Names were converted to human gene symbols, whatever the organism studied; row order is not kept.

Column: 42003_2025_8143_MOESM1_ESM.pdf-0-Gene_symbol
Genes (11): ACP5, CALCR, CALCRL, CTSK, GAPDH, MMP9, NFATC1, PDCD1, RAMP1, TNFRSF11A, TNFSF11

Column: 42003_2025_8143_MOESM1_ESM.pdf-1-Common_upregulated_genes
Genes (29): ANGPTL1, BEST3, CAMK2A, COL1A2, CTNND2, CTSK, DGKI, DUSP4, F2R, FSD2, GSDMA, ITGA2, JCHAIN, KIRREL2, MYO1B, NPHS1, NPPC, NYAP2, OXCT1, PTPRK, REM1, SEMA3D, SH3GL2, SLC45A2, SLC6A17, SLC9B2, SPACA3, TAFA4, TNN

Column: 42003_2025_8143_MOESM1_ESM.pdf-1-Common_downregulated_genes
Genes (20): ANKRD35, ASPHD2, C3, CFAP61, CPAMD8, CXCL10, CYP1B1, ENTPD1, EPS8L1, FAHD2B, GAL3ST4, GLB1L, HFE, HLA-DQA2, KCNMA1, LRRC4C, NCR3LG1, PVALB, SIGLEC16, SRPX

Column: 42003_2025_8143_MOESM1_ESM.pdf-2-SLC22A1
Genes (40): ADAM19, ADGRB1, AKAP6, ATOH8, ATP1B4, BAMBI, CALCR, CLDN14, CLIC6, COL5A1, DNM1, DPP4, DYRK3, EXT1, FHL2, FOLR3, GRAP2, ITGB3, KIAA0040, LIPH, LRP6, LRRC8E, NEURL3, OMG, PARVA, PIP5K1B, PKIA, PKNOX2, RND1, RUFY4, SEMA3E, SH3D19, SHC4, SLC9B1, SSC5D, STRIP2, SYNM, TPGS2, ZEB1, ZNF462

Column: 42003_2025_8143_MOESM1_ESM.pdf-3-N4BP2
Genes (41): ACP5, AFAP1, AKR1C1, ARHGAP23, C12orf75, DMPK, DNAJA4, EGR1, EOGT, GCNT3, GHRL, GLI3, GOLM1, HLA-DRB5, KIAA1328, KIAA1614, LHFPL6, LRG1, LTBP2, MAP1A, MYO1D, NAT14, NFATC1, OCIAD2, PACSIN3, PHETA1, PKIG, PPFIBP1, RBFOX2, RCAN1, RGS10, SDC1, SNAPC1, SPRY4, STAMBPL1, STAP2, STX1A, THOP1, UST, WSCD1, XPR1

Column: 42003_2025_8143_MOESM1_ESM.pdf-4-ENSG00000273341
Genes (18): BDH1, BMAL2, C1orf198, CBLB, DHTKD1, GREB1, JDP2, NDFIP2, OAF, PACC1, PLXNA2, RAB11FIP5, RARG, SMARCA1, STRADB, VWA5A, ZFTA, ZSWIM4
